Gene lists read by software from the paper's tables and supplementary files (Rummagene). Names were converted to human gene symbols, whatever the organism studied; row order is not kept.

Genes (14): C3, CA1, GRB2, APOB, EIF4G2, LYN, PPIF, PTPN6, DYNLRB1, TPM4, PRKCA, PDPK1, PRDX1, ADSL
Column: v1.xml-Table_7-Symbol

Paper: PMC6014594
